Paper: PMC7546799
Source: Rummagene, which extracts columns of genes from supplementary tables. Genes are given as human symbols even where the study used another organism, and not in the table's order.

Column: Table_1.XLSX-Sheet1-Table_S2_Differentially_expressed_genes_in_TREM2_R47H_AD_and_sporadic_AD_FDR_0_1
Caption: nine TREM2 R47H carriers from four unrelated families affected with AD or frontotemporal dementia (**Supplementary Tables 1**)  Click here for additional data file
Genes (104): APP, BCL10, BCL2, BST1, BST2, BTK, C1QBP, C3AR1, C5, CARD8, CARD9, CASP1, CASP3, CASP8, CCL3, CCRL2, CD180, CD200, CD274, CD36, CD37, CD48, CD8B, CD99, CHIT1, CLU, CMKLR1, COL3A1, CR1, CREBBP, CSF1, CSF1R, CT45A1, CXCL16, CXCL5, EP300, F2RL1, FCGR2B, FLT3LG, GNA13, HLA-DOB, IFIH1, IGF1R, IKBKE, IL12RB1, IL16, IL3RA, IL6R, INPP5D, IRF7, ITGA5, ITGA6, ITGAL, ITGB1, JAK2, JAML, LAIR2, LILRA5, LILRB2, MAF, MAP3K1, MAPKAPK2, MAVS, MFGE8, MICA, MICB, MUC1, NFATC1, NFATC2, NFATC3, NFATC4, NFKB1, NFKB2, NLRC5, NOD1, NOD2, PDGFC, PIN1, PLAU, PLAUR, PPARG, PSEN2, PSMB7, PYCARD, RNF135, RUNX3, SH2B2, SIGIRR, SIGLEC1, SPN, TAL1, TARP, TGFB1, TICAM1, TICAM2, TLR4, TLR9, TNFRSF11B, TNFRSF1A, TNFSF12, TRAF2, TRAF6, TREM2, ULBP2

Column: Table_1.XLSX-Sheet1-Unnamed_4
Caption: nine TREM2 R47H carriers from four unrelated families affected with AD or frontotemporal dementia (**Supplementary Tables 1**)  Click here for additional data file
Genes (20): BCL2, C3AR1, CD37, CD99, CKLF, CXCL16, GNA13, HLA-DMA, HLA-DRB3, ICAM1, INPP5D, ITGB1, MUC1, NFKB1, NFKB2, NFKBIA, SPN, TGFB1, TNFRSF11B, TNFRSF1A
